Paper: PMC10637062
Source: Rummagene, which extracts columns of genes from supplementary tables. Genes are given as human symbols even where the study used another organism, and not in the table's order.

Column: CAS-114-4299-s004.docx-2-Gene
Caption: into the pmirGLO vectors at the 3′‐UTR region. Oligonucleotide sequences are listed in Appendix **S1**  Appendix S1  Click here for additional data file
Genes (5): ACTB, DAPK3, RRAGA, TRADD, YTHDF2
